Paper: PMC11147776
Gene lists read by software from the paper's tables and supplementary files (Rummagene). Names were converted to human gene symbols, whatever the organism studied; row order is not kept.

Column: 41590_2024_1846_MOESM1_ESM.pdf-4-Gene
Genes (12): IFIT1, GAPDH, IFIT3, IFNB1, MX1, IL6, ISG20L2, TNF, ISG15, IL12A, IFIT2, B2M
